Paper: PMC13729475
Gene lists read by software from the paper's tables and supplementary files (Rummagene). Names were converted to human gene symbols, whatever the organism studied; row order is not kept.

Column: NIHMS2173255-supplement-Table_S1.xlsx-OSK_Downregulated_genes-id
Genes (1794): AARS2 ABCC4 ABCE1 ABCF2 ABHD17C ABHD5 ACAD9 ACO1 ACTB ACTG1 ACTL6A ACTN1 ACTR2 ACTRT3 ACYP1 ADAM33 ADAM8 ADAM9 ADAMTS12 ADAMTS2 ADAMTS6 ADAT2 ADGRA2 ADI1 ADISSP ADK ADRA1D ADSL AFG2A AGO2 AGPAT2 AGPAT3 AGPAT4 AGPAT5 AHDC1 AHNAK AHNAK2 AHSA1 AK5 AKR7A2 ALDH18A1 ALDH1B1 ALDH7A1 ALG10 ALG6 ALYREF AMD1 AMOT AMPD2 AMPH ANAPC1 ANAPC15 ANAPC4 ANAPC7 ANKRD13A ANKRD18B ANKRD36C ANLN ANOS1 ANP32A ANP32E ANPEP ANXA11 ANXA2 ANXA6 AOX1 AP1M1 AP2S1 AP4M1 APBB1IP APEX1 APOBEC3B APPL1 APPL2 ARAP3 ARB2A ARG2 ARHGAP11A ARHGAP11B ARHGAP18 ARHGAP19 ARHGAP22 ARHGAP24 ARHGAP33 ARHGDIA ARHGEF28 ARID5B ARL6IP1 ARMC6 ARNT2 ARPC1A ARPP19 ARRB2 ARSK ASAP1 ASB5 ASF1B ASPH ASPM ATAD2 ATAD3A ATAD5 ATG16L2 ATG4C ATL3 ATOH8 ATP13A3 ATP1B3 ATP2B4 ATP5MC1 ATP5PB ATP8B1 ATPSCKMT ATR ATRIP AUNIP AURKA AURKB AUTS2 AVEN AXL B3GLCT B4GALNT4 B4GALT2 BARD1 BASP1 BCAP29 BCAT2 BCCIP BCKDK BCL2L12 BCL7A BCL7C BCS1L BEND6 BGN BICC1 BIRC5 BLM BLVRA BMAL2 BNC2 BOP1 BORA BRCA1 BRI3BP BRIP1 BRIX1 BTBD7 BUB1 BUB1B BUB3 BZW1 C12orf75 C18orf54 C1GALT1 C1GALT1C1 C1QBP C1QTNF2 C1orf174 C21orf58 C2CD2 C2orf69 C2orf76 C3orf70 C4orf46 C6orf141 C9orf40 CA12 CACYBP CAD CALM2 CALM3 CALR CALU CAMK1G CAMK4 CAMKK1 CAP2 CAPN2 CAPZA1 CARM1 CARNMT1 CARS2 CASP2 CASP3 CASP8AP2 CAV1 CAVIN1 CBFB CBX1 CBX3 CBX5 CCBE1 CCDC107 CCDC138 CCDC14 CCDC15 CCDC150 CCDC18 CCDC34 CCDC61 CCDC77 CCDC85B CCDC86 CCDC92 CCN1 CCNA2 CCNB1 CCNB2 CCND1 CCNE2 CCNF CCNQ CCP110 CCT2 CCT3 CCT4 CCT5 CCT6A CCT7 CCT8 CD151 CD44 CDC20 CDC25A CDC25C CDC26 CDC42EP1 CDC42EP3 CDC45 CDC50A CDC6 CDC7 CDCA2 CDCA3 CDCA4 CDCA5 CDCA7 CDCA7L CDCA8 CDCP1 CDH24 CDH4 CDHR3 CDK1 CDK15 CDK2 CDK4 CDKN2C CDKN3 CDT1 CELF2 CEMIP CEMIP2 CENPA CENPE CENPF CENPH CENPI CENPK CENPL CENPM CENPN CENPO CENPQ CENPU CENPW CEP128 CEP15 CEP152 CEP170 CEP41 CEP55 CEP57L1 CEP70 CEP72 CEP97 CERK CFAP20DC CFL1 CFL2 CHAC2 CHAF1A CHAF1B CHCHD1 CHEK1 CHML CHORDC1 CHRAC1 CHRDL1 CHRM2 CHRM3 CHRNA5 CHTF18 CIB1 CINP CIP2A CIT CITED2 CKAP2 CKAP2L CKS1B CKS2 CLIC1 CLMB CLMP CLN6 CLNS1A CLOCK CLPB CLSPN CLUH CMC2 CMPK1 CMSS1 CMTM7 CNN1 CNN2 CNOT7 CNPY4 CNRIP1 CNTRL COA1 COL12A1 COL13A1 COL18A1 COL1A1 COL1A2 COL6A2 COL6A3 COL8A2 COMMD7 COMMD9 COPRS COQ3 CORO1C COTL1 CPAP CPED1 CPNE1 CPNE7 CPOX CPPED1 CPSF3 CRACR2A CREB3L2 CRELD2 CRIM1 CRLF3 CS CSE1L CSNK1E CSPG4 CSTF2 CTNNAL1 CTPS1 CTSB CUL2 CUL4B CUTA CXCL12 CYB5B CYB5R3 CYCS CYRIB DAD1 DAP DARS2 DAZAP1 DBF4 DBF4B DBN1 DCAF13 DCAF6 DCBLD1 DCBLD2 DCC DCLK2 DCLRE1B DCTN3 DCTPP1 DDAH1 DDIAS DDX11 DDX18 DDX39A DDX3X DEK DEPDC1 DEPDC1B DEPDC7 DFFB DHFR DHX33 DHX9 DIAPH3 DIMT1 DIP2A DIPK1A DKC1 DKK1 DLC1 DLGAP5 DLL4 DLX1 DMC1 DNA2 DNAJB6 DNMBP DNMT1 DOCK1 DOCK5 DOCK7 DONSON DOP1B DPAGT1 DPF3 DPYD DRAP1 DROSHA DRP2 DSCC1 DSEL DSN1 DTL DTYMK DUSP1 DUSP10 DUSP5 DUT DYNC2I2 DYRK4 E2F1 E2F2 E2F7 E2F8 EBNA1BP2 EBPL ECI2 ECT2 EEF1A1 EEF1AKMT1 EEF1D EEF1E1 EEF2K EFHD2 EFTUD2 EGFR EHD2 EHD3 EHD4 EIF1AX EIF2AK4 EIF2B3 EIF3D EIF3F EIF3I EIF3J EIF3L EIF4A1 EIF4B EIF4E EIF5A EIF5AL1 EIF5B ELAVL1 ELK3 ELL2 ELOVL1 ELP1 EME1 EMILIN1 EML4 ENO1 ENOPH1 ENPP2 ENTPD1 EP400 EPAS1 EPG5 EPHB2 EPS8 ERBIN ERCC1 ERCC6L ERGIC1 ERGIC2 ERI1 ERLIN1 ERMP1 ERO1A ESCO2 ESD ESF1 ESM1 ESPL1 ESYT1 EVA1A EVA1C EVI2A EXD2 EXO1 EXOG EXOSC10 EXOSC2 EXOSC3 EXOSC5 EXOSC9 EXT1 EYA3 EZH2 F2R F2RL1 F2RL2 FAABTP FABP4 FABP5 FADS3 FAM111A FAM111B FAM162A FAM167A FAM171A1 FAM180A FAM20C FAM216A FANCA FANCB FANCC FANCD2 FANCG FANCI FANCM FAR1 FAR2 FARP1 FARSB FASN FBL FBLN1 FBLN2 FBXO43 FBXO5 FEN1 FGF14 FGF5 FH FHL1 FHOD1 FIGNL1 FILIP1L FIRRM FITM2 FJX1 FKBP14 FKBP1A FKBP1C FKBP4 FKBP5 FKBP7 FLNA FLNC FMN1 FMN2 FOCAD FOSL1 FOXM1 FOXQ1 FRMD4A FRMD6 FSCN1 FSD1 FUBP1 FUS FXN FZD1 FZD2 FZD8 G2E3 G3BP1 GALNT14 GALNT2 GALNT6 GAPDH GAR1 GART GAS2L1 GAS2L3 GAS6 GATD1 GCAT GCN1 GCSH GDI2 GEMIN4 GEMIN6 GEMIN8 GET1 GINS1 GINS2 GINS3 GINS4 GJC1 GK GLE1 GLI2 GLIPR1 GLO1 GLS GLT8D2 GM2A GMFB GMNN GMPPA GNA12 GNAI3 GNAZ GNB3 GNB4 GNG12 GNL2 GNL3 GNL3L GNPAT GON7 GOT2 GPAT2 GPATCH11 GPATCH4 GPC1 GPD1L GPI GPR161 GPR176 GPR180 GPR3 GPRC5A GPRIN1 GPSM1 GPSM2 GRAMD1B GRAMD1C GREM1 GREM2 GRP GRWD1 GSE1 GSPT1 GSTCD GTF2H2C GTF3C6 GTSE1 GXYLT1 H2AX H2AZ1 H2AZ2 HACD1 HADH HAS2 HASPIN HAT1 HAUS1 HAUS2 HAUS3 HAUS5 HAUS6 HAUS8 HBEGF HDHD5 HEATR1 HEATR3 HELLS HERC4 HILPDA HIP1 HIRIP3 HIVEP3 HJURP HMGA1 HMGA2 HMGB1 HMGB2 HMGB3 HMGN1 HMGN2 HMMR HNRNPA0 HNRNPA1 HNRNPA1L3 HNRNPA2B1 HNRNPA3 HNRNPAB HNRNPD HNRNPM HNRNPR HNRNPU HNRNPUL1 HOMER3 HPCAL1 HPF1 HPRT1 HS2ST1 HS3ST3A1 HSP90AA1 HSP90AB1 HSP90B1 HSPA8 HSPB1 HSPB6 HSPD1 HSPE1 HSPH1 HTATSF1 HYI HYLS1 ICMT ID1 ID3 IER5L IFNE IFRD2 IFT122 IFT46 IFT56 IFTAP IGF2BP2 IKBIP IL13RA2 IL17D IL1R1 ILF2 ILF3 IMP4 IMPDH1 IMPDH2 INCENP INIP INMT INPP4B INSYN2B INTS13 IPO11 IPO5 IPO7 IQGAP1 IQGAP3 IRAG1 IRAK1 ITGA10 ITGA2 ITGA3 ITGA6 ITGA8 ITGAE ITGB1 ITGB1BP1 ITGB3BP ITGBL1 ITPRIPL1 JOSD2 JPT1 JRK JUN KANK2 KATNAL1 KCNAB1 KCNAB3 KCNC4 KCND1 KCNK2 KCNN2 KCNQ5 KDELR2 KDELR3 KHDRBS1 KIAA0586 KIAA1549L KIF11 KIF14 KIF15 KIF18A KIF18B KIF20A KIF20B KIF22 KIF23 KIF24 KIF2C KIF4A KIFC1 KIFC3 KISS1 KLF2 KLF6 KLHL15 KLHL23 KNL1 KNSTRN KNTC1 KPNA2 KPNB1 KRT15 KRT19 KRT34 KRT7 KRTAP1-5 KRTAP2-3 KYAT1 L1CAM LAMA1 LASP1 LAYN LCE2A LDHA LGALS1 LIG1 LIMA1 LITAF LIX1L LMNB1 LMNB2 LMO7 LNPK LOXL1 LOXL2 LOXL3 LOXL4 LPAR3 LPAR6 LPCAT1 LPIN1 LPP LPXN LRR1 LRRC40 LRRC45 LRRC59 LRRC8C LSM2 LSM3 LSM4 LSM6 LSM7 LTBP1 LTBP2 LUM LY6K LYAR LYPD6B LYRM7 LYSMD2 LZTS1 MACF1 MACIR MAGEH1 MAGI1 MAGOH MALL MALSU1 MAMLD1 MAMSTR MANEA MANF MAP2K3 MAP3K20 MAP3K5 MAP3K6 MAP7D3 MAPKAPK3 MAPKBP1 MAT2A MB21D2 MBNL1 MBOAT7 MCM10 MCM2 MCM3 MCM4 MCM5 MCM6 MCM7 MCM8 MDFIC MDN1 MECOM MED28 MEGF6 MEIS1 MELK MET METAP1 METAP1D METTL3 METTL5 METTL9 MEX3A MEX3D MGARP MGAT5 MGST3 MICAL2 MIOS MIS18A MIS18BP1 MITF MIX23 MKI67 MLEC MLPH MLXIP MMACHC MMP1 MMP16 MMS22L MND1 MNS1 MOB3A MOK MORN2 MPC2 MPHOSPH6 MPHOSPH9 MPP3 MPRIP MPST MRE11 MRGPRF MRI1 MRPL11 MRPL14 MRPL15 MRPL23 MRPL24 MRPL3 MRPL35 MRPL37 MRPL51 MRPL52 MRPS22 MRPS27 MRPS6 MRPS9 MRTFB MRTO4 MSH2 MSH6 MSN MSRA MSRB3 MSX1 MT-ATP6 MT-ATP8 MT-CO1 MT-CO2 MT-CO3 MT-CYB MT-ND2 MT-ND3 MT-ND4 MT-ND4L MT1E MT2A MTAP MTBP MTCH2 MTFR1 MTFR2 MTHFD1 MTREX MTUS1 MXD3 MXRA8 MYADM MYBL1 MYC MYH10 MYH9 MYL9 MYLK MYO10 MYO18A MYO19 MYO1B MYO1C MYO1D MYO9B MYPN MZT1 NAA15 NAA50 NAB2 NABP1 NACA NAE1 NAP1L1 NAP1L4 NASP NAT10 NAV1 NAV2 NBEAL2 NBPF10 NBPF20 NCAPD2 NCAPD3 NCAPG NCAPG2 NCAPH NCAPH2 NCBP1 NCEH1 NCS1 NDC1 NDRG3 NEGR1 NEIL3 NEK2 NEK6 NEK7 NEMP1 NES NET1 NETO2 NEURL1B NEXN NF2 NFIC NFIX NFU1 NFYA NHSL2 NIBAN2 NIF3L1 NIP7 NLE1 NLN NME1 NME7 NMT2 NOC2L NOC3L NOL9 NOLC1 NOP14 NOP16 NOP56 NOP58 NOTCH2 NPM1 NPM3 NQO1 NR2C2AP NR2F1 NR2F2 NRAS NRM NSA2 NSD2 NSMCE1 NSMCE4A NT5DC2 NT5DC3 NTAQ1 NTHL1 NTM NTMT1 NTSR1 NUCLEOLIN NUDC NUDCD1 NUDT1 NUDT13 NUDT21 NUF2 NUP107 NUP153 NUP155 NUP188 NUP205 NUP35 NUP37 NUP43 NUP50 NUP62 NUP85 NUP88 NUSAP1 NXN NXPH4 NXT1 ODAD2 ODC1 ODF2 ODF2L OIP5 OLFML2A OLFML2B OPN1SW OPN3 ORAI2 ORC1 ORC5 ORC6 ORMDL2 OSGEPL1 OSR1 OSR2 OSTF1 OTULINL OXCT1 OXTR P3H2 PA2G4 PABIR2 PABPC4 PAFAH1B3 PAICS PAK1 PAK1IP1 PAK2 PALM3 PALS1 PAMR1 PAQR8 PARP2 PARPBP PASK PBK PCBP4 PCDHGC3 PCLAF PCMT1 PCNA PCNT PCOLCE PDAP1 PDCD11 PDCD1LG2 PDE4DIP PDE5A PDGFRA PDGFRL PDHA1 PDIA4 PDK1 PDK3 PDLIM2 PDSS1 PECR PEG10 PES1 PFAS PFDN1 PFN1 PGAM5 PGBD1 PGGHG PGM2 PHB1 PHF19 PHTF2 PIAS3 PIF1 PIGK PIMREG PITRM1 PITX1 PKIA PKMYT1 PKN3 PLA2G12A PLAT PLAU PLAUR PLEC PLEK2 PLEKHG4B PLIN3 PLK1 PLK4 PLOD2 PLP2 PM20D2 PMPCA PMS1 PMVK PNN PNP POC1A POLA1 POLA2 POLD1 POLD2 POLD3 POLE POLE2 POLE3 POLG POLI POLQ POLR1A POLR1E POLR1G POLR2L POLR3A POLR3B POLR3G POLR3H POLR3K POP1 POP7 POU2F2 PPA1 PPAT PPIA PPIF PPIH PPIL1 PPM1F PPP1CA PPP1R14B PPP2R3A PPP2R3B PPP3CB PPRC1 PRADC1 PRC1 PRDM8 PREX1 PRIM1 PRIM2 PRIMPOL PRKAG1 PRKAG2 PRKAR2A PRKCA PRKDC PRKG2 PRMT1 PROSER3 PRPF4 PRR11 PRR16 PRRX1 PRTFDC1 PRXL2B PRXL2C PSD4 PSG5 PSG6 PSMC3IP PSMD2 PSRC1 PTBP1 PTGER3 PTGS1 PTGS2 PTMA PTMS PTPN11 PTPN14 PTPRF PTTG1 PUDP PUS1 PUS7 PUS7L PWP2 PXN PYCR3 PYGO1 QSER1 QTGAL RAB1B RAB3B RAB4A RAB8A RABEPK RABGGTB RAC3 RACGAP1 RACK1 RAD1 RAD18 RAD51AP1 RAD54B RAD54L RALB RAN RANBP1 RANGAP1 RAPGEFL1 RARS1 RASA1 RASA3 RAVER1 RB1 RBFA RBL1 RBM14 RBMS2 RBMX RBPJ RCAN3 RCC1 RCN3 RECQL4 REEP3 RFC2 RFC3 RFC4 RFC5 RFLNB RFWD3 RFX8 RGMB RGS10 RGS12 RGS17 RGS4 RHOA RHOBTB3 RIBC2 RIDA RIN1 RIN2 RIOK1 RIOX2 RNASEH2A RND3 RNF152 RNF182 RNFT2 RNGTT RPA1 RPA3 RPF2 RPGRIP1L RPIA RPL10 RPL10A RPL17 RPL18 RPL22L1 RPL26L1 RPL27 RPL3 RPL36A RPL4 RPL5 RPL6 RPL7 RPL7A RPLP0 RPP30 RPS10 RPS15A RPS2 RPS3 RPS4X RPS4Y1 RPS6 RPS7 RPSA RPSA2 RRM1 RRM2 RRP1B RRP7A RRS1 RSU1 RTF2 RTKN2 RTL8B RTN4 RUNX2 RUVBL2 RWDD1 RYK S100A11 S1PR3 SAAL1 SACK1D SACS SAE1 SAMD1 SAMM50 SANBR SAP30 SAPCD2 SASS6 SBNO1 SCAI SCARA3 SCD5 SCFD2 SCLT1 SCUBE3 SDC1 SDC3 SDCCAG8 SDF2L1 SDHAF3 SEC23A SEH1L SEMA3A SEMA4F SEMA7A SERBP1 SERINC2 SERPINB7 SERPINE1 SETD7 SFPQ SFRP1 SFT2D2 SGIP1 SGO1 SGO2 SGPP2 SH2B3 SH2D5 SH3BP5L SH3TC2 SHCBP1 SHMT1 SHOX SIGMAR1 SIPA1 SIPA1L3 SIRPA SKA1 SKA2 SKA3 SKP2 SLC14A1 SLC16A3 SLC17A9 SLC19A1 SLC1A1 SLC20A1 SLC24A3 SLC25A10 SLC25A19 SLC25A24 SLC25A3 SLC25A32 SLC25A5 SLC25A51 SLC25A6 SLC26A2 SLC27A4 SLC29A1 SLC35B4 SLC35D1 SLC35F2 SLC38A11 SLC39A13 SLC43A3 SLC4A3 SLC4A4 SLC4A8 SLC5A3 SLC5A6 SLC6A17 SLC6A6 SLC75A1 SLC7A2 SLC8A1 SLC9A7 SLCO4A1 SLF1 SLF2 SLX9 SMAP2 SMARCA4 SMARCC1 SMARCD1 SMC1A SMC2 SMC3 SMC4 SMC5 SMIM10 SMPD4 SMS SMTN SMURF2 SMYD2 SMYD3 SNCAIP SNED1 SNRNP25 SNRNP40 SNRPA SNRPA1 SNRPD1 SNRPE SNRPF SNTB2 SNX5 SOCS2 SOCS3 SOCS5 SORD SOWAHC SOX11 SOX9 SPA17 SPAG5 SPATA13 SPATA33 SPC24 SPC25 SPCS3 SPDL1 SPEG SPHK1 SPHKAP SPOCD1 SPON1 SRBD1 SRGN SRPRB SRRM1 SRRT SRSF1 SRSF2 SRSF3 SRSF7 SSBP3 SSBP4 SSH1 SSR2 SSR3 SSRP1 SSTR1 SSX2IP STARD7 STC1 STEAP1 STEAP1B STIL STIP1 STK4 STMN1 STMN3 STOML2 STX1B STXBP4 STXBP6 SUGT1 SUMO3 SUPT16H SUSD5 SUV39H1 SUV39H2 SYDE1 SYNCRIP SYNDIG1 SYNE3 SYNJ2 TACC3 TAF5 TAF9B TAGLN TAGLN2 TALDO1 TARBP1 TBC1D1 TBC1D2 TBC1D31 TBC1D4 TBL1X TBX3 TBX5 TCAF2 TCERG1 TCF19 TCOF1 TCP1 TCTN2 TDP1 TEAD1 TELO2 TENT4A TESMIN TEX2 TEX261 TEX30 TFAM TFAP4 TFB1M TFB2M TFDP1 TFPI TFRC TGFBR2 THAP12 THBS1 THBS2 THNSL1 THOC3 THOP1 THRA THSD1 THSD4 TICRR TIMELESS TIMM10 TIMM17A TIMM21 TIMM8A TIPE1 TIPIN TJP2 TK1 TLCD3A TLN1 TM4SF1 TMED2 TMEM106C TMEM154 TMEM158 TMEM168 TMEM200A TMEM201 TMEM237 TMEM35A TMEM71 TMEM97 TMOD2 TMPO TMSB15A TNC TNFRSF10D TNFRSF11B TNFRSF12A TNIK TNPO1 TNS2 TOMM22 TOMM34 TOMM40 TONSL TOP2A TOP6BL TOPBP1 TP53I11 TPCN1 TPGS2 TPI1 TPM2 TPM3 TPP2 TPRKB TPX2 TRA2B TRAIP TRAM2 TRAP1 TRAPPC1 TRDMT1 TRHDE TRIM28 TRIM55 TRIM59 TRIOBP TRIP13 TRIR TRMT9B TRNAU1AP TRNP1 TROAP TRPA1 TRPV2 TSEN2 TSLIG3A TSLIG3B TSPAN14 TSPAN5 TSR1 TTC3 TTF2 TTI1 TTK TTL TTLL12 TTLL4 TUBA1A TUBA1B TUBA1C TUBB TUBB3 TUBB4B TUBB6 TUBGCP2 TUBGCP4 TXNL4A TYMS U2AF1 UACA UAP1 UBA6 UBE2C UBE2L3 UBE2N UBE2S UBE2T UBE4B UBQLN4 UBR7 UBXN8 UCHL5 UCK2 UGDH UGGT1 UHRF1 UNC119B UNG UQCC3 URB1 URB2 USP1 USP53 UTP11 UTP18 UTP20 UTP25 UTP4 VARS1 VASP VAT1L VCF2 VDAC1 VDAC3 VEPH1 VIM VKORC1L1 VOPP1 VRK1 WBP11 WDCP WDHD1 WDR1 WDR12 WDR3 WDR36 WDR4 WDR5 WDR54 WDR62 WDR76 WDR77 WDR90 WEE1 WNK4 WNT5B WRAP53 WWC1 XDH XPO1 XPO7 XRCC2 XRCC3 XRCC4 XRCC5 XRCC6 XTBD1 XYLB XYLT1 YBX1 YLPM1 YWHAE ZBED4 ZC3HAV1L ZEB1 ZGRF1 ZHX3 ZMYM1 ZNF22 ZNF254 ZNF300 ZNF367 ZNF511 ZNF519 ZNF668 ZNF684 ZNF692 ZNF804A ZW10 ZWILCH ZWINT

Column: NIHMS2173255-supplement-Table_S2.xlsx-551_genes_downregulated_by_JQ1-id
Genes (534): ABCC9 ABHD17C ABI3BP ACE ACKR4 ACOX2 ACSS1 ACVRL1 ADAM12 ADAM19 ADAM8 ADAMTS1 ADAMTS4 ADAMTS6 ADAMTSL1 ADCY7 ADGRG1 ADGRL4 ADORA1 ADRA1D AEBP1 AFF3 AFG1L AK5 AKR1C1 ALDH1A1 ALDH1L2 ALX4 AMPD3 ANGPT1 ANGPTL2 ANK1 ANK2 ANKRD29 ANKRD35 AOX1 APBA2 APCDD1L APOBEC3G APOD APOL6 AQP1 ARHGAP24 ARHGEF40 ARHGEF6 ARMC9 ARMCX1 ARNT2 ARRDC4 ASB5 ASIC1 ASS1 ATP9A B4GALNT1 BCL3 BDKRB1 BDKRB2 BHMT2 BIVM BMPER BNC2 BTN3A1 BTN3A2 BTN3A3 C1QTNF1 C1QTNF6 C1R C1S C1orf54 C6orf132 CACNA1A CACNG7 CAPS2 CARD6 CARD8 CARMIL1 CASP1 CAVIN2 CC2D2A CCBE1 CCDC102B CCDC149 CCDC71L CCDC80 CCDC9B CD109 CD82 CD83 CDC42EP5 CDCP1 CDH6 CDK15 CDKN2B CELF2 CEMIP CEP170 CFH CHRM2 CLDN1 CLDN11 CLEC11A CLEC2B CLN3 CLSTN3 CNIH2 CNIH3 CNN1 COL10A1 COL14A1 COL16A1 COL24A1 COL3A1 COL5A3 COL6A1 COL6A2 COL8A1 COL8A2 COLEC12 CPEB1 CPM CPNE7 CRABP2 CRYAB CSDC2 CSF1 CTHRC1 CTSC CTSK CUL7 CXCL12 CXCL3 CXCL8 CYB561 DAB1 DBNDD1 DCHS1 DCN DDX60 DEF6 DIO2 DIRAS1 DIRAS3 DLL4 DMTN DNAJC22 DNMT3A DOK4 DRAM1 DSCAM DTX3L EHBP1L1 EHD3 ELFN2 ELN ELOVL6 EMILIN1 EMILIN2 EMP3 ENPP1 ENPP2 ENTREP3 EPB41 EPHB6 ERAP2 ERRFI1 ESM1 EVI2A EXD2 F2RL1 FAM167A FAM171A1 FAM180A FAP FAR2 FAS FBLIM1 FBXL19 FBXO32 FCGRT FCRLB FES FGF1 FIBIN FILIP1 FMN1 FST FSTL3 FZD8 GAL GAL3ST4 GALC GALNT14 GALNT5 GAP43 GAS1 GASK1B GBP1 GBP2 GDF15 GLIPR1 GLT8D2 GNG2 GPM6B GPNMB GREM2 GRP GSTA4 GTF3C6 GYPC HACD4 HAS2 HDAC9 HECW2 HERC6 HGF HHEX HHIPL1 HS3ST3A1 HSPB7 HSPB8 IFI16 IFI35 IFI44 IFI6 IFIH1 IFIT1 IFIT3 IFITM1 IFITM2 IFITM3 IGFBP3 IGFBP5 IKZF2 IL13RA2 IL17RE IL1R1 IL27RA IL7R INHBA INMT INTU IRAG1 IRAK1 ISG15 ISLR ITGA10 ITGA8 ITPKB JADE2 KANK1 KAZALD1 KCNIP3 KCNK2 KCNMA1 KCNN2 KCNQ5 KCTD12 KCTD15 KCTD4 KIAA0040 KIAA1217 KIF17 KISS1 KREMEN1 KRT19 KRT34 KRT7 KRT80 KRTAP1-5 KRTAP2-3 LAMA1 LAMA4 LAMB3 LAPTM5 LGALS3BP LHX9 LIMD2 LIPA LMOD1 LOX LOXL3 LOXL4 LPAR6 LPXN LRATD1 LRRC15 LRRC17 LRRN3 LRRN4CL LTBP1 LTBP2 LTBP3 LTBP4 LUM LXN LY6K MACIR MAF MALL MAML3 MANSC1 MAP3K7CL MAP6 MAPK13 MASP1 MAST4 MATN3 MDFIC MECOM MEIS3 MFAP2 MFAP4 MFSD1 MLKL MLPH MME MMP16 MMP3 MSI2 MSRB3 MSX1 MTSS1 MTUS1 MX1 MX2 MXRA5 MYADM MYEOV MYH15 MYL9 MYPN MYRIP NCALD NCKAP5 NEFM NEK10 NEK11 NETO1 NFATC1 NFATC4 NHSL2 NIPAL2 NLGN1 NNMT NOX4 NPR2 NPR3 NPTX1 NRG1 NTM NTPCR NTSR1 NUPR1 NYNRIN OAS2 OAS3 OBSL1 OCIAD2 OLFML2B OLFML3 PALM3 PAMR1 PAPPA PARP10 PARP12 PARP14 PARP3 PARP9 PCDH18 PCOLCE PCOLCE2 PDE5A PGF PGGHG PHACTR1 PHF14 PIANP PID1 PIK3IP1 PIR PITPNM2 PITX1 PLCXD3 PLEK2 PLEKHA4 PLEKHG4 PLEKHN1 PLPP2 PLPP3 PLXNA4 PODN PORCN POSTN POU2F2 PPARG PPFIBP2 PRDX6 PRKG2 PRRX1 PSMB8 PSMB9 PSTPIP2 PTCHD4 PTGER1 PTGIR PTGS2 PTPRN QPCT QPRT RAB31 RAB3D RAB3IL1 RAC2 RAPGEF4 RARG RASGRP3 RCAN1 RFX8 RGMB RHBDF2 RHOJ RIPOR3 RNASEL RNF152 RSPO4 SACK1H SALL1 SAMD9L SASH1 SCUBE3 SDC3 SECTM1 SEMA3A SEMA3B SEMA6D SERPINB2 SERPINB7 SERPINF1 SERPINH1 SEZ6L2 SFRP1 SGCD SH2D5 SH3D19 SH3TC2 SH3YL1 SHANK1 SHFL SHROOM3 SIM1 SLC12A8 SLC14A1 SLC15A3 SLC18B1 SLC35C1 SLC38A11 SLC4A3 SLC6A15 SLC7A11 SLC7A14 SLC7A8 SLIT3 SLITRK6 SMARCD3 SNAP25 SNCG SNTB1 SOCS2 SPATA18 SPHKAP SPOCD1 SPON2 SSC5D STAT5A STC1 STEAP3 STING1 STMN2 STRA6 SUGCT SULF1 SULF2 SVIL SYNDIG1 SYNPO SYT14 TAGLN TBKBP1 TBX4 TCEA3 TCIM TCN2 TESMIN TFPI THBD TLE4 TM4SF1 TMCO4 TMEM119 TMEM132B TMEM154 TMEM158 TMEM35A TMEM71 TNC TNFAIP2 TNFRSF11B TNFSF12 TNNT1 TNS1 TNS3 TRAF1 TRANK1 TRIB2 TRIB3 TRIM22 TRIM47 TRIM55 TRPA1 TRPV2 TSKU TSPAN10 UBA7 UFC1 USP53 VEGFA VEPH1 XAF1 XBP1 XDH ZBTB47 ZNF469 ZNF532 ZNF827

Column: NIHMS2173255-supplement-Table_S2.xlsx-390_genes_fibroblast_genes-id
Genes (377): ABHD17C ABI3BP ACE ACKR4 ACOX2 ACSS1 ACVRL1 ADAM12 ADAM19 ADAM8 ADAMTS1 ADAMTS6 ADAMTSL1 ADCY7 ADGRL4 ADRA1D AEBP1 AFF3 AK5 AKR1C1 ALDH1A1 ALDH1L2 ALX4 AMPD3 ANGPT1 ANGPTL2 ANKRD29 ANKRD35 AOX1 APCDD1L APOBEC3G APOD APOL6 AQP1 ARHGAP24 ARHGEF6 ARMC9 ARMCX1 ARNT2 ARRDC4 ASB5 ASIC1 ATP9A B4GALNT1 BCL3 BDKRB1 BDKRB2 BHMT2 BIVM BMPER BNC2 BTN3A1 BTN3A2 BTN3A3 C1QTNF1 C1QTNF6 C1R C1S CAPS2 CARD6 CASP1 CAVIN2 CC2D2A CCBE1 CCDC102B CCDC149 CCDC71L CCDC80 CCDC9B CD109 CD82 CDC42EP5 CDK15 CDKN2B CEMIP CFH CHRM2 CLDN1 CLDN11 CLEC11A CLEC2B CLN3 CLSTN3 CNIH3 COL10A1 COL16A1 COL24A1 COL3A1 COL5A3 COL6A1 COL6A2 COL8A1 COL8A2 COLEC12 CPEB1 CPM CPNE7 CRABP2 CRYAB CSDC2 CSF1 CTHRC1 CTSK CUL7 CXCL12 CXCL8 DCHS1 DCN DDX60 DIO2 DLL4 DMTN DNAJC22 DRAM1 DTX3L EHBP1L1 EHD3 ELFN2 EMILIN1 EMILIN2 EMP3 ENPP1 ENPP2 ENTREP3 ERAP2 ESM1 EXD2 FAM167A FAM180A FAP FAS FBXO32 FCGRT FCRLB FES FGF1 FIBIN FMN1 FSTL3 GAL3ST4 GALC GALNT5 GASK1B GBP1 GBP2 GDF15 GLIPR1 GLT8D2 GNG2 GPNMB GREM2 GRP GSTA4 GYPC HACD4 HECW2 HERC6 HGF HHEX HS3ST3A1 HSPB7 HSPB8 IFI16 IFI35 IFI44 IFI6 IFIH1 IFIT1 IFIT3 IFITM2 IFITM3 IGFBP5 IL17RE IL1R1 IL7R INHBA INMT IRAG1 IRAK1 ISG15 ISLR ITGA10 ITGA8 ITPKB KAZALD1 KCNIP3 KCNK2 KCNMA1 KCNQ5 KCTD12 KISS1 KREMEN1 KRT34 KRT80 LAMA4 LAMB3 LAPTM5 LGALS3BP LHX9 LIPA LMOD1 LOX LOXL3 LOXL4 LPAR6 LPXN LRRC17 LRRN4CL LTBP1 LTBP2 LTBP3 LTBP4 LUM LXN LY6K MAML3 MANSC1 MAP3K7CL MAP6 MASP1 MAST4 MDFIC MECOM MEIS3 MFAP4 MFSD1 MLKL MLPH MME MMP3 MSRB3 MSX1 MTUS1 MX1 MX2 MXRA5 MYADM MYEOV MYH15 MYL9 MYPN NCKAP5 NEK10 NEK11 NFATC4 NIPAL2 NNMT NPR2 NRG1 NTSR1 NUPR1 OAS2 OAS3 OLFML2B OLFML3 PAMR1 PAPPA PARP10 PARP12 PARP14 PARP3 PARP9 PCDH18 PCOLCE PDE5A PGF PID1 PIK3IP1 PITPNM2 PITX1 PLCXD3 PLEK2 PLEKHA4 PLEKHG4 PLEKHN1 PODN POSTN POU2F2 PPARG PPFIBP2 PRKG2 PRRX1 PSMB8 PSMB9 PSTPIP2 PTCHD4 PTGER1 PTGIR PTGS2 PTPRN QPCT RAB31 RAB3IL1 RAC2 RAPGEF4 RARG RASGRP3 RCAN1 RFX8 RGMB RHOJ RIPOR3 RNASEL RNF152 SAMD9L SASH1 SCUBE3 SDC3 SECTM1 SEMA3A SEMA3B SERPINB2 SERPINB7 SERPINF1 SERPINH1 SGCD SH3TC2 SHANK1 SHFL SHROOM3 SIM1 SLC14A1 SLC35C1 SLC38A11 SLC4A3 SLC7A14 SLIT3 SLITRK6 SMARCD3 SNAP25 SOCS2 SPATA18 SPHKAP SPOCD1 SPON2 SSC5D STAT5A STING1 STMN2 STRA6 SUGCT SULF1 SVIL SYNDIG1 SYNPO TBX4 TCEA3 TCIM TFPI TLE4 TM4SF1 TMCO4 TMEM119 TMEM154 TMEM35A TMEM71 TNC TNFAIP2 TNFRSF11B TNFSF12 TNS1 TNS3 TRANK1 TRIB3 TRIM22 TRIM47 TRIM55 TRPA1 TRPV2 TSPAN10 UBA7 USP53 VEPH1 XAF1 XDH ZBTB47 ZNF469

Column: NIHMS2173255-supplement-Table_S4.xlsx-Sheet1-id
Genes (608): ABCC3 ABCG2 ABI3BP ACKR4 ACOX2 ACSL5 ACVRL1 ADAM12 ADAM33 ADAMTS2 ADAMTS5 ADAMTS6 ADCY7 ADGRD1 ADGRL4 ADRA1D AFF3 AHRR AIFM2 AK5 AKAP6 AKR1C1 ALDH1L2 ALDH3B1 ALPK1 ALPK2 ALX4 AMIGO2 AMPD3 ANGPTL2 ANKRD29 ANKRD35 ANXA4 AOPEP AOX1 AP1S1 APH1B APOBEC3C APOBEC3F APOBEC3G APOD APOL1 APOL3 APOL6 ARHGAP24 ARHGAP29 ARHGEF25 ARSJ ASPN ATOH8 ATP9A B4GALNT1 BAALC BATF2 BDKRB2 BHMT2 BIRC3 BMP4 BMPER BNC1 BNC2 BTN3A1 BTN3A2 BTN3A3 C19orf12 C1QTNF1 C1QTNF6 C1R C1S C4orf33 CAB39L CALHM2 CALHM5 CAMK2N1 CARD16 CARD6 CASP1 CASP10 CASP4 CASP7 CASP8 CAVIN2 CBLN3 CC2D2A CCDC122 CCDC149 CCDC191 CCDC68 CCDC71L CCDC80 CCDC9B CCL2 CCR10 CD109 CD163L1 CD274 CD36 CDC42EP1 CDC42EP3 CDC42EP5 CDK15 CDK20 CDK6 CDKN1A CDKN2A CDKN2B CEP126 CFB CFH CFLAR CH25H CHN1 CITED2 CLCA2 CLCF1 CLDN1 CLMP CLN3 CMKLR2 CMPK2 COBLL1 COL15A1 COL16A1 COL5A3 COL6A3 COL8A2 COMT COPZ2 CPEB1 CPED1 CPQ CRYAB CSDC2 CSF1 CSF3 CTHRC1 CTSK CTSL CTSO CTSS CXCL1 CXCL8 DAB2 DCN DDX60L DEPP1 DHX58 DKK1 DNAJC22 DNAJC4 DOCK10 DRAM1 DTWD1 DTX3L ECHDC2 EDA2R EDNRA EEF1AKMT3 EIF2AK2 EMILIN2 EML2 EMP3 EPB41L3 EPS8L2 EPSTI1 ERAP1 ERAP2 ESM1 ETS1 ETV7 EVA1A EXD2 EYA1 F2RL2 FABP3 FAM111A FAM167A FAM180A FAP FAS FBXO6 FCGRT FES FGF1 FGF14 FGF7 FIBIN FILIP1L FKBP9 FLT3LG FMO4 FOSL2 FOXC1 FOXP2 FRMD4A FRMD6 FZD2 GABRE GAL3ST4 GALNT5 GANC GASK1B GBP1 GBP2 GBP3 GBP4 GLDN GLIPR1 GLIS2 GLIS3 GLT8D2 GMPR GNG2 GPR85 GPX8 GREM1 GREM2 GRIA3 GSAP GYPC HACD4 HECW2 HELZ2 HERC6 HFE HGF HLA-B HLX HNMT HOMER3 HOXA11 HOXB2 HOXC6 HOXC8 HOXD10 HOXD9 HRH1 HS3ST3A1 HSBP1L1 HSD3B7 HSPB7 ICAM1 IFI16 IFI27 IFI35 IFI44 IFI44L IFI6 IFIH1 IFIT1 IFIT2 IFIT3 IFIT5 IFITM2 IFITM3 IGFBP5 IKBKE IL15 IL15RA IL1A IL1B IL6 IL7R INHBA INSYN2B IRAK3 IRF2 IRF7 IRF9 IRS1 IRX3 ISG15 ISLR ITPKA ITPKB JAZF1 KAZALD1 KCNE4 KCNIP3 KCNJ2 KCNJ8 KCNK2 KCNN4 KIAA1614 KIF6 KIFC3 KLHL5 KREMEN1 KRT34 LACC1 LAMA3 LAMB3 LAPTM5 LDB2 LGALS3BP LGALS9 LIMCH1 LIMS2 LMO7 LOXL1 LOXL3 LOXL4 LPIN3 LPXN LRIG3 LRRK1 LRRN4CL LTBP4 LTK LUM LURAP1L LXN LY6K MAML2 MANSC1 MAP1A MAP3K5 MAP3K7CL MAPK11 MAPK12 MAPK3 MASP1 MEGF6 MEIS3 MFAP4 MKX MLKL MMP11 MMP19 MMRN2 MOB3C MOV10 MOV10L1 MPP4 MR1 MRGPRF MSC MUC1 MX1 MX2 MXRA5 MXRA8 MYD88 MYEOV MYH15 MYLK MYPN NAALADL1 NAALADL2 NAV3 NCKAP5 NCOA7 NEK10 NEK11 NEXN NFATC4 NGF NIBAN1 NINJ1 NMI NNMT NPAS2 NPR2 NRP1 NUPR1 OAS1 OAS2 OAS3 OASL OPTN OSR1 OXTR P2RX6 P4HA2 PAMR1 PAPPA PARP10 PARP12 PARP14 PARP3 PARP9 PCDH18 PCDH9 PCGF5 PCOLCE PDCD1LG2 PDE1C PDE4A PDE5A PDGFRB PDP1 PGF PGM5 PHETA2 PHF11 PHLDB2 PIK3IP1 PLEKHA2 PLEKHA4 PLEKHF1 PLEKHG4 PLEKHN1 PLK2 PLP2 PLPP4 PML PODN PON2 POPDC3 POSTN POU2F2 POU6F1 PPP1R3C PPP1R3G PRDM1 PROCR PRR16 PRR5 PRRX1 PSD4 PSMB8 PSMB9 PSME2 PSTPIP2 PTCHD4 PTGER1 PTGIR PTGS2 PTPRH PTX3 PYROXD2 RAB27B RAB3IL1 RAPGEF4 RARB RARG RARRES1 RASGRP3 RBCK1 RBM43 RBMS3 RDH10 RFTN1 RFX8 RGMB RGN RHOD RHOJ RIGI RIN2 RIN3 RIPOR3 RNASEL RNF152 RNF213 ROBO2 ROBO3 RSPO2 RUNX1T1 RUNX2 S100A11 S100A3 S1PR2 SAMD9 SAMD9L SCMH1 SCN9A SCUBE3 SECTM1 SEMA3A SEMA3B SEMA3C SEMA3D SERP2 SERPINB2 SERPINE1 SERPINE2 SERPINF1 SGCD SH3BP2 SH3TC2 SHFL SHISA5 SIM1 SLC16A4 SLC16A5 SLC16A7 SLC17A9 SLC22A15 SLC22A5 SLC25A43 SLC2A12 SLC7A14 SLC8A1 SLC9A8 SLITRK6 SMAD6 SMIM10 SOD2 SORBS3 SOX6 SP100 SP110 SP140L SPATA18 SPEG SPHKAP SPMIP4 SPOCD1 SPON2 SRGN SRPX2 SSC5D SSPN STAMBPL1 STAT1 STAT2 STAT5A STC2 STING1 STRA6 SULF1 SYDE1 SYNC SYNDIG1 SYNE3 SYNPO SYNPO2 TAP1 TAP2 TAPBP TAPBPL TBC1D2 TBX15 TBX4 TBXA2R TCEA3 TCIM TDRD7 TFPI TGFB1I1 TGFB2 TGFBI THBS1 THBS2 THRA TIFA TIMP3 TLE5 TLR3 TM4SF1 TMCO4 TMEM119 TMEM140 TMEM154 TMEM200B TMEM204 TMEM26 TMEM62 TNC TNFRSF11B TNFRSF14 TNFRSF1B TNFSF12 TRANK1 TREX1 TRIB3 TRIM14 TRIM16 TRIM21 TRIM22 TRIM25 TRIM38 TRIM47 TRIM55 TRIM56 TRIM69 TRPS1 TRPV2 TSPAN4 TTC28 TXLNB TYMP UBA7 UBL4B UNC93B1 UROD USP18 VEGFC VEPH1 VILL VSIR WIPI1 WNT2 WNT5B XAF1 ZBTB38 ZBTB4 ZBTB47 ZC3H12A ZEB2 ZNF395 ZNF436 ZNF469 ZNF521 ZNF630 ZNF688 ZNFX1
